Paper: PMC10561556
Source: Rummagene, which extracts columns of genes from supplementary tables. Genes are given as human symbols even where the study used another organism, and not in the table's order.

Column: JEM_20230558_TableS2.xlsx-Sheet1-Gene_list_for_GO_analysis_using_metascape; JEM_20230558_TableS4.xlsx-Annotation-hits
Genes (89): ABCD2, ADCY9, ATP8A1, BHLHA15, BLM, CADM1, CD244, CD79B, CDC6, CEP128, CHAC2, CIBAR2, CPNE5, CSNK1G3, CXCR6, DHFR, E2F5, EAF2, FCRL5, GGH, GPAM, GPR171, GZMA, GZMH, GZMK, H2AC15, H2BC10, H2BC11, H2BC3, H2BC8, H3C10, H3C7, H4C13, H4C4, H4C6, HSPA13, IFI27L1, IFNG, IGFBP6, IGLL5, IL10, IL21, KGD4, KLRB1, KLRC1, KLRC3, KLRC4, KLRC4-KLRK1, KLRD1, KLRK1, LAX1, LOC102723407, MAD2L1, MANEA, MZB1, NUGGC, ODC1, PADI1, PIM2, PKHD1L1, PLPP5, PNOC, PRDX4, PRF1, RASSF6, RGS13, RPS29, RRAD, SEC11C, SH2D1A, SLAIN1, SLC27A2, SMPDL3B, SPAG4, SSR4, STYK1, TENT5C, TMEM265, TNFRSF17, TNFRSF18, TP53INP1, TTK, TXNDC5, UBE2T, UGT2B17, XBP1, ZBED2, ZNF215, ZNF75A

Column: JEM_20230558_TableS2.xlsx-Sheet1-Unnamed_2; JEM_20230558_TableS3.xlsx-Annotation-hits
Genes (297): ABHD14A-ACY1, ABLIM3, ACE, ACTA2, ACTG2, ADAM23, ADGRE2, ADRA2A, AEBP1, AHDC1, ANPEP, ANTXR1, AOC3, APCDD1, APLNR, APOBR, ARF3, ARHGAP23, ARHGEF15, ARHGEF17, ATN1, ATP6V0C, BANF1, BCL3, BCL9, BCL9L, BCORL1, BGN, BRD4, C1QC, C1QTNF6, CACNA1C, CACNA1H, CALD1, CAPZB, CCDC124, CCDC9, CCDC92, CCL14, CCL17, CCL22, CCN1, CCN2, CCR8, CD209, CD248, CD34, CD74, CDC42EP1, CDH5, CDR2L, CH25H, CHST1, CISH, CLIP3, COL1A1, COL1A2, COL4A2, COL5A1, COL5A3, COL6A1, CREB3L1, CRTC2, CSF1R, CSF3R, CTDSP2, CYB5R3, CYP4F3, DAAM2, DAB1, DCHS1, DDAH1, DLG4, DMTN, DOCK6, DOK6, EEIG1, EFHD1, EFNA5, EHD2, ENG, EPAS1, EPHX1, EPN1, ETV6, F13A1, FAM124A, FARP1, FBLN1, FBLN5, FBRSL1, FBXL7, FHL3, FKBP10, FNDC1, FOXP3, FRMD4A, GABRG2, GAL3ST4, GATAD2B, GIPC3, GLI3, GNAO1, GPC4, GPR4, GRID1, GRINA, GSTT2B, HEYL, HHLA1, HIF1AN, HNRNPH3, HOXA7, HSPG2, IFITM3, IGF1R, IGF2, IGFBP4, IGSF21, IL17RD, IL2RA, ITGA7, ITPRIP, KCNC3, KCTD10, KDM6B, KIAA1217, KIF26B, KLK13, LCE3A, LGALS9, LINGO1, LMCD1, LMOD1, LOXL2, LPAR5, LRP1, LRRC15, LRRC32, LYNX1, MAGED4, MAML3, MANSC1, MAOB, MAP1A, MAP1B, MAPK13, MLLT1, MMP13, MMP2, MMP8, MRC1, MRPL12, MT-ATP6, MT-CO1, MT-CO2, MT-CO3, MT-CYB, MT-ND1, MT-ND2, MT-ND3, MT-ND4, MT-ND4L, MT-ND5, MT-ND6, MTSS2, MYH11, MYL9, NATD1, NCF1, NES, NEXMIF, NFIA, NFIC, NFIX, NHERF2, NID1, NID2, NLGN2, NOS1AP, NOTCH3, NR2F2, NTN1, NYNRIN, OLFML2B, P2RY13, P3H3, PAK4, PAPPA, PARVA, PATL1, PCDHAC2, PCGF2, PCNX3, PCOLCE, PDGFB, PEAR1, PLSCR3, PLTP, PLVAP, PPDPF, PRKCD, PRRG3, PXDN, QDPR, RAB13, RAB3D, RAB3IL1, RAB7A, RAMP2, RASA4, RASA4B, REEP4, RGMA, RHOG, RHOJ, RPL28, RPLP1, RPS16, RTL8A, RUNX1T1, SAA1, SALL1, SASH1, SCARF2, SDC3, SELENON, SEMA3G, SEPHS2, SERPING1, SEZ6L2, SH3BGRL3, SH3PXD2A, SHROOM4, SLC35A4, SLC40A1, SLC7A8, SLC9A1, SLCO2B1, SLCO3A1, SLIT3, SMO, SORBS3, SOX18, SOX7, SPARC, SPDYE10, SPDYE16, SPDYE2, SPDYE6, SPI1, SSBP3, SSC5D, STAB1, SUSD2, SYNGAP1, SYNGR1, SYNPO, SYNPO2, TBC1D3C, TCF7L2, TENM3, TENM4, TFAP2A, TFE3, TGFB1, TGFB1I1, THBS1, TICAM1, TIMP2, TMEM134, TNFSF12, TNFSF12-TNFSF13, TNS1, TP53INP2, TPSAB1, TPSB2, TSPAN18, TTYH3, TXN2, UBALD1, WASF2, WFDC1, WIZ, XCR1, ZBED3, ZDHHC9, ZFAND3, ZFHX3, ZFP36, ZFP36L1, ZNF385D, ZNF469, ZNF618, ZNF703, ZSWIM4, ZYX
